Gene lists read by software from the paper's tables and supplementary files (Rummagene). Names were converted to human gene symbols, whatever the organism studied; row order is not kept.

Genes (10): CCL20, CCN1, EGR1, IL32, IL3RA, MFSD12, NUPR1, PAK1IP1, RASL11A, SLC12A3
Column: Data_Sheet_1.docx-0-Gene; Data_Sheet_6.XLSX-Sheet1-Unnamed_0
Caption: Click here for additional data file

Genes (478): A4GNT, ABCF1, ACAN, ACRV1, ACSBG1, ACTN3, ACTN4, ACVRL1, ADAMTS12, ADAMTSL1, ADGRG7, ADRA1A, ADSS1, AFF3, AGPAT5, AGXT2, AKR1C2, AKT3, ALAS2, ALDH1A2, ALOX15B, AMN, ANK3, ANKDD1B, ANKRD22, ANKRD34C, ANKRD40CL, AOC1, AOC3, AP1G2, APBA1, APOBEC3A_B, APOM, AQP1, ARHGAP11A, ARHGAP15, ARHGEF26, ARMC3, ARMCX4, ARR3, ARSF, ARTN, ASB14, B3GAT2, BARX1, BDH1, BECN2, BEST2, BEST4, BLNK, BMPER, BRINP2, C19orf67, C1orf162, C2CD4D, C6orf136, C6orf58, C9orf152, CACNA2D4, CADPS2, CAGE1, CALHM3, CALM2, CCDC190, CCDC192, CCDC78, CCL20, CCN1, CCN3, CCNI2, CD1D, CD300LG, CDH9, CDO1, CELA2A, CELA2B, CEND1, CENPS-CORT, CEP170, CEP20, CFAP161, CFAP45, CGB5, CHKB, CHORDC1, CHRM1, CHRM5, CHRNA4, CHST8, CIB4, CKM, CLDN9, CLEC17A, CLN8, CLUL1, CNMD, CNR2, CNTNAP3B, CNTNAP3C, COL17A1, COL1A2, COL5A3, COMMD7, COX7A1, CP, CPEB1, CPEB2, CSTA, CTDP1, CWC25, CXCL1, CXCL8, CYP4F3, CYP4Z1, CYTIP, DCT, DDN, DDO, DDX47, DECR2, DENND11, DEUP1, DLC1, DMBT1, DNAAF4, DNAI7, DNASE1L3, DOK3, DRC12, DRD4, DSCC1, DTX2, DUS4L, DUSP14, DYRK1B, EBI3, EDN2, EFEMP2, EGR1, EIF4B, ELANE, ENTPD8, EPSTI1, ERC1, ERVV-2, ESRRG, F11, FAM25G, FBXW12, FCN3, FES, FGD2, FGF17, FGR, FNIP2, FOLR3, FOXA2, FOXL2NB, FPR1, FRG1, FRMD1, FRY, FSCN2, FSD2, GAL3ST1, GAL3ST4, GALNT14, GARIN1A, GARIN1B, GAS2, GATA1, GCK, GDF5, GFUS, GFY, GGNBP2, GJB7, GNA15, GNL1, GNRH2, GOLGA8O, GPR173, GPR83, GRAP, GRIA3, GRIK1, GSTT2, H1-1, H3C13, H4C15, H4C4, HAS1, HAS3, HAVCR2, HCLS1, HCRT, HDAC8, HHIPL2, HNF1A, HOXB2, HOXC4, HPCA, HPX, HS3ST3A1, HSD17B13, IER3, IFFO1, IFI27L2, IL10RB, IL1RAPL1, IL1RN, IL21R, IL32, IL33, IL3RA, IL4, IL7R, ILDR1, INHBE, INO80C, INSC, IRGQ, IRX2, ITIH3, KCNA7, KCNC1, KCNJ1, KCNQ1, KCNQ2, KCNT2, KIF1A, KIFC1, KIT, KLF18, KLHL10, KLHL31, KRT19, KRT4, LCP1, LENG8, LGALS9, LGI1, LGSN, LHFPL4, LIAT1, LIPK, LOC100653049, LOC102723713, LOC102723996, LOXL4, LPAR4, LRRC3B, MACROH2A2, MAEL, MAGEB17, MAGEC3, MARVELD2, MBD3L1, MEFV, MEI1, MFAP4, MFSD12, MICA, MICB, MIEF2, MIEN1, MLLT6, MMEL1, MNMIP1, MRM1, MRO, MSH5, MYOCOS, MYRIP, MYT1, NACA2, NAIP, NAT16, NDNF, NEDD9, NHERF4, NKG7, NKX2-4, NLGN2, NLRP13, NOP9, NOXO1, NPFFR1, NPIPA3, NPIPB5, NPPB, NRK, NTNG1, NUGGC, NUPR1, NUTM1, NUTM2E, NXPE4, OCM, ODAM, OLFM4, OR10H5, OR3A3, ORAI1, OTOS, P2RX2, P2RX7, PADI2, PADI3, PAK1IP1, PARN, PCDHB2, PDE6B, PDPN, PKD1L3, PLA2G1B, PLAC9, PLAU, PLCL2, PLEKHM1, PLPPR5, PMF1-BGLAP, PMFBP1, PON1, POTEA, POU2F2, PPFIA4, PPIC, PPP1R42, PRAME, PRDM14, PRDM7, PRDM9, PRH1, PRLR, PROM1, PRR13, PRSS37, PRSS57, PTEN, PTGER3, PTPRD, PTPRK, PXDNL, QRFP, QRICH2, RAD17, RASAL3, RASL11A, RGPD1, RHBDL1, RPL36A-HNRNPH2, RPS18, RSPH10B, RUFY1, RXRB, S100A5, S100A7, S100A9, SAXO1, SCUBE2, SEC14L5, SEL1L2, SEMA5B, SERF1B, SERPINA1, SERPINE1, SFRP4, SH2D4B, SH2D5, SH3BP1, SHCBP1L, SHISA2, SLAMF6, SLC10A5, SLC12A3, SLC13A3, SLC15A5, SLC1A6, SLC27A3, SLC39A4, SLC43A2, SLC4A9, SLC5A2, SLC7A11, SLC7A9, SLFN14, SLN, SMCO2, SMN1, SNCAIP, SOX7, SPAG8, SPAM1, SPARCL1, SPI1, SPINK1, SPNS3, SRL, SRSF6, SSUH2, SSX1, STAB1, STAC, STAG3, STAP2, STARD6, STIMATE-MUSTN1, STMND1, STON1, SULT1C2, SYCE3, SYNDIG1, SYT11, SYT2, TADA2A, TAFA2, TBC1D3, TBC1D3E, TBCE, TCEAL2, TCF19, TCP10L, TEDDM1, TENT5D, TEX36, TF, TGFB2, TGIF2LX, THOC7, TIGD4, TIGIT, TMEM121B, TMEM132C, TMEM132E, TMEM14C, TMEM200B, TMEM240, TMEM81, TMPRSS4, TNFSF14, TNS4, TRAF3IP3, TRAF6, TREM1, TRIM27, TSEN34, TTC9B, UFC1, UPK1B, URAD, VARS2, VNN1, VSIG2, WDR38, WFDC3, WHR1, WNK4, WWC3, XAGE1B, XCR1, XIRP2, ZAN, ZBTB4, ZC2HC1A, ZC3H3, ZDHHC11, ZFP37, ZFPM2, ZMYND10, ZNF354A, ZNF385C, ZNF394, ZNF580, ZNF583, ZNF624, ZNF665, ZNF681
Column: Data_Sheet_4.XLSX-sample_vs_control_DEG-symbol
Caption: Click here for additional data file

Genes (226): A4GNT, ABCF1, ACVRL1, ADAMTS12, ADGRG7, ADRA1A, AFF3, AGPAT5, AGXT2, AKR1C2, AKT1, ALOX15B, AMN, AOC1, AOC3, AP1G1, APBA1, AQP1, ARHGAP15, ARHGEF26, ARR3, ASB14, B3GAT2, BEST2, BEST4, BLNK, CACNA2D4, CADPS, CALHM3, CCDC78, CCL20, CCN1, CD300LG, CDH9, CDO1, CEP170, CEP20, CHORDC1, CHRM1, CHRM5, CHRNA4, CHST8, CLEC17A, CLN8, CNR2, COMMD7, COX7A1, CP, CPEB1, CTDP1, CTTN, CXCL8, DCT, DDO, DDX47, DECR2, DMBT1, DNAAF4, DNAI7, DRD4, DSCC1, DUS4L, DYRK1A, EDN2, EFEMP2, EGR1, EIF4B, ELANE, ERC1, ESRRG, F11, FES, FGD2, FGR, FNIP2, FOLR1, FOXA2, FPR1, FRG1, FRMD1, FSCN2, GAL3ST1, GAL3ST4, GATA1, GCK, GDF5, GFUS, GJB7, GNA15, GNRH1, GPR173, GPR83, GRIA3, GRIK1, HAVCR2, HCRT, HDAC8, HNF1A, HPX, ICOSLG, IL10RB, IL1RAPL1, IL1RN, IL21R, IL32, IL33, IL3RA, IL4, IL7R, INHBE, INO80C, KCNA7, KCNC1, KCNJ1, KCNQ1, KCNQ2, KCNT2, KIFC1, KIT, KLHL10, KLHL31, KRT1, KRT2, LCP1, LGALS9, LPAR4, MAEL, MARVELD2, MEFV, MMEL1, MRM1, MSH5, MYRIP, MYT1, NAIP, NEDD9, NKX2-4, NLRP13, NOP9, NOXO1, NPFFR1, NPPB, NRK, NTNG1, NUPR1, ORAI1, P2RX2, P2RX7, PAK1IP1, PARN, PDE6B, PDPN, PKD1L3, PLAU, PLCL2, PLEKHM1, PMF1, PMFBP1, PON1, PPIC, PPP1R42, PRLR, PROM1, PRSS57, PTEN, PTGER3, PTPRD, PTPRK, PXDN, RAD17, RASAL3, RASL11A, RUFY1, RXRB, S100A7, S100A9, SEMA3B, SERPINA1, SERPINE1, SFRP4, SH3BP1, SLAMF6, SLC12A3, SLC15A5, SLC1A6, SLC27A3, SLC39A4, SLC43A2, SLC4A9, SLC5A2, SLC7A11, SLC7A9, SLN, SNCAIP, SPI1, SPINK1, SSX1, STAB1, STAG3, SYCE3, SYT11, SYT2, TADA2A, TBC1D3, TBCE, TENT5D, TF, TGFB2, THOC7, TIGIT, TMPRSS4, TNFSF14, TNS1, TRAF6, TREM1, TRIM27, TSEN34, UFC1, UPK1B, URAD, VARS1, WFDC3, WHR1, XCR1, ZBTB4, ZFPM2
Column: Data_Sheet_4.XLSX-sample_vs_control_DEG-KEGG_name
Caption: Click here for additional data file

Paper: PMC8895954
